Source: Rummagene, which extracts columns of genes from supplementary tables. Genes are given as human symbols even where the study used another organism, and not in the table's order.

Genes (142): AIF1, APOD, AQP4, ASPM, BCAN, BCAS1, BCL11B, BIRC5, C1QA, CA12, CALB2, CAMK2A, CCL3, CCN1, CCN2, CCNB1, CDC20, CDK1, CENPE, CENPF, CENPU, CHL1, CLDN5, CLSPN, CLU, CRABP1, CRYAB, CUX2, CX3CR1, CXCL14, DBI, DCX, DLL3, DLX1, DLX2, EDNRB, EGFR, EGR1, EIF1B, ELAVL2, ELAVL4, EMP3, EOMES, EPN2, ERBB4, ESAM, ESCO2, FABP7, FAM107A, FAM111B, FBXO32, FIBIN, FOXG1, FOXP1, FOXP2, GAD1, GAP43, GNG3, H1-3, HES1, HES5, HIF3A, HMGB2, HOPX, HS3ST4, HSPB1, ID3, ID4, INA, KIF15, KIT, KLHL35, LAMP5, LHX1, LHX6, LIMA1, MAPT, MEF2C, MEIS2, MKI67, MOG, MYT1, MYT1L, NEFM, NEUROD4, NFIB, NHLH1, NOTCH1, NUF2, NUSAP1, OLIG1, OLIG2, PCLAF, PCNA, PCSK1N, PDGFRA, PDGFRB, PEA15, PLCB4, PLP1, PLPP3, PMP2, PON2, PPP1R17, PRC1, PTN, PTPRZ1, PTTG1, PVALB, RBFOX1, RELN, RGS5, RRM2, RUNX1T1, S100B, SATB2, SCRG1, SHTN1, SLA, SLC1A2, SLC1A3, SLIT2, SOX2, SOX3, SOX5, SPARC, SST, STMN2, SV2C, SYT1, SYT4, TCIM, TFPI, TLE4, TMEM158, TOP2A, TPX2, TTYH1, UBE2C, VIM, VIP, ZFP36L1
Column: CAC2-45-1670-s001.xlsx-Supplementary_Table_S9-Supplementary_Table_S9_Cell-type_specific_canonical_markers_from_the_literature_used_to_determine_cluster_identity

Paper: PMC12728470
